Paper: PMC10802404 (part 1 of 4)
Source: Rummagene, which extracts columns of genes from supplementary tables. Genes are given as human symbols even where the study used another organism, and not in the table's order.

Column: media-3.xlsx-Gene_set-Table_S2_Whole_exome_sequencing_WES_recurrent_gene_list_for_neuroblastoma
Genes (42): ABCA13, ACACA, AHNAK2, ALK, ATRX, AUTS2, CDH18, CLPTM1L, CNTNAP2, CYRIA, DDX1, DLG2, DNAH5, ENOX1, EP300, FAT2, FCGBP, IKZF3, KRT18, LAMA5, LINGO2, LRIG3, LRP1B, MAGI3, MUC16, MUC17, MUC4, MUC5B, MYCN, NIM1K, PTPRD, RYR1, SHANK2, SLC12A7, SLC6A18, SLC6A3, SLIT3, SPTA1, TERT, TRIO, TSFM, TTN

Column: media-3.xlsx-Gene_set-Unnamed_1
Genes (64): ABI3, ALK, APC, ARHGEF25, ARID2, ASXL1, ASXL2, ATRX, BRAF, CDC73, CNOT3, COL3A1, CTCF, DNMT3A, E2F6, ERBB3, EZH2, FANCG, FANCM, FBXO11, FGFR1, GIGYF2, HRAS, KDM5C, KRAS, LRRC42, MAP2K1, MAX, MEF2C, MGA, MLH1, MLLT3, MSH2, MSH3, MSH6, MYC, MYCN, NF1, NRAS, NSD1, NTSR2, PBRM1, PHOX2B, PIK3CA, POLE, PTPN11, PTPRD, RUNX1T1, SDHA, SETD2, SHANK2, SMC3, STAG2, STAT3, TCF12, TEP1, TERT, TET1, TET2, TNFAIP3, TP53, TSC2, WRN, XPC

Column: media-3.xlsx-SNVs_all_mutations_unfiltered-Unnamed_8
Genes (1128): A2ML1, AADACL3, ABCA13, ABCA2, ABCA7, ABCB5, ABCC1, ABCC11, ABCC9, ABI3, ACACA, ACAN, ACOX3, ACP7, ACTN3, ADAM12, ADAM21, ADAM8, ADAMTS2, ADAMTS7, ADAMTSL1, ADCY4, ADGRA1, ADGRB1, ADGRE2, ADGRV1, ADNP, AGAP2, AHNAK, AHNAK2, AIRE, AJM1, AKAP3, AKAP6, AKAP9, AKNA, ALDH1A3, ALK, ALMS1, ALPK2, ALX4, AMOT, ANGPT2, ANK2, ANKDD1A, ANKLE1, ANKRD11, ANKRD27, ANKRD30B, ANKRD33, ANKRD36C, ANKRD62, ANKRD9, ANKS1A, AOC1, AP1G1, AP5B1, APBB1, APC, APC2, APIP, APLP1, APOL4, AQR, ARFGEF3, ARHGEF10L, ARHGEF16, ARHGEF17, ARHGEF18, ARHGEF25, ARHGEF28, ARHGEF37, ARID1B, ARID2, ARID3A, ARMCX4, ARVCF, ASB12, ASB18, ASIC2, ASPM, ASTL, ASXL1, ASXL2, ASXL3, ATAD3B, ATG16L2, ATG2B, ATP10B, ATP13A5, ATP2B3, ATP5MF-PTCD1, ATP8A2, ATP8B3, ATP9A, ATR, ATRX, ATXN1, ATXN2L, AUTS2, AXDND1, B3GALNT1, BAHD1, BAZ1B, BCL9L, BIRC6, BLTP1, BNIP1, BOD1L1, BPTF, BRD4, BRD9, BSN, BTAF1, BTNL2, C10orf71, C15orf40, C1QTNF6, C1orf185, C6orf15, CACNA1A, CACNA1B, CACNA1E, CACNA1G, CACNA1H, CACNA2D4, CANX, CAPN9, CARD14, CARMIL3, CARNS1, CASK, CASKIN1, CASZ1, CATSPERT, CCDC149, CCDC18, CCDC180, CCDC28A, CCDC88C, CD177, CD3G, CD6, CDC42BPG, CDC7, CDH23, CDH4, CDKAL1, CDPF1, CDV3, CEACAM19, CEACAM5, CEBPZ, CECR2, CELA1, CELSR1, CELSR2, CELSR3, CEMIP2, CEP164, CEP170B, CEP68, CEP89, CER1, CFAP46, CFAP47, CFAP54, CFAP65, CFAP74, CFHR1, CHD3, CHD5, CHD6, CHD8, CHD9, CHFR, CHGB, CHIA, CHPF2, CHRD, CHRNA9, CHRNB4, CHST13, CHTF18, CHTOP, CLASP2, CLCN2, CLCNKA, CLEC4F, CLEC4M, CLPTM1L, CLTCL1, CNGB3, CNTN5, CNTNAP1, CNTRL, CNTROB, COBLL1, COL15A1, COL18A1, COL20A1, COL22A1, COL27A1, COL4A3, COL4A6, COL5A1, COL5A3, COL6A5, COLEC12, CPEB1, CPLX3, CPN2, CPNE1, CPXM1, CRACD, CRACR2B, CRB2, CREBBP, CRLF1, CRYBG2, CRYBG3, CSF1, CSMD1, CSMD2, CTBP2, CTCF, CTNND2, CTU2, CUL4B, CUL7, CX3CR1, CYFIP1, CYFIP2, CYP2C18, CYP2D6, CYP4F12, DACT2, DCAF1, DCHS2, DDI2, DDX55, DDX60L, DEFB108B, DENND5B, DHDH, DHTKD1, DHX30, DHX36, DHX37, DIDO1, DIP2B, DIS3, DISP3, DLAT, DLC1, DLEC1, DLG2, DLG3, DLGAP3, DMBT1, DMKN, DMXL2, DNAH1, DNAH10, DNAH11, DNAH12, DNAH14, DNAH17, DNAH2, DNAH3, DNAH5, DNAH7, DNAH8, DNAH9, DNAJC16, DNHD1, DNMT3A, DOCK6, DOCK7, DOCK8, DOCK9, DRC7, DROSHA, DST, DUS3L, DVL1, DVL2, DYNC2H1, EEF2K, EEF2KMT, EFCAB6, EFCAB7, EFCAB8, EHBP1L1, EID2, EIF3A, EIF5B, ELP4, EMC7, ENOX1, EP300, EP400, EPB41L4A, EPG5, EPHA10, EPHA2, EPHA4, EPHA8, EPHB1, EPPK1, EPRS1, EPS15L1, ERAP1, ERBB3, ERC1, ERCC6L2, ERN1, ESPL1, ESPN, ESPNL, ESR2, EVC2, EVPL, EXD1, EXD3, EXO1, EXOC3L4, EXPH5, EYS, EZH2, FAM149A, FAM187A, FAM194C, FAM20C, FAM220A, FAM53C, FAM8A1, FANCA, FANCI, FANCM, FAT2, FAT4, FBF1, FBN3, FBRS, FBRSL1, FBXL13, FBXL19, FBXO11, FBXO41, FCGBP, FCGR3A, FER1L5, FGFBP3, FGFR1, FGFRL1, FLG, FLG2, FMN2, FOXB2, FOXC1, FOXJ3, FRAS1, FREM1, FRMD4A, FRMPD3, FSD2, FSIP2, GALC, GANAB, GARIN1A, GCGR, GEN1, GGT5, GHDC, GIGYF2, GLCCI1, GLI1, GLT6D1, GLYAT, GNAS, GOLGB1, GPATCH1, GPR179, GPRC6A, GPRIN2, GPSM1, GRAMD4, GREB1, GRHL3, GRIK5, GRIN2C, GRIN3B, GRK4, GSE1, GSG1L, GTF2IRD1, GUCY1A2, GUCY2D, GUCY2F, H6PD, HBP1, HCAR3, HECTD3, HECTD4, HEG1, HELZ2, HERC1, HERC4, HERC6, HHLA1, HIVEP1, HIVEP3, HKDC1, HLA-A, HLA-B, HLA-C, HLA-DMA, HLA-DPA1, HLA-DQA1, HLA-DQA2, HLA-DQB1, HLA-DQB2, HLA-DRB1, HLA-DRB5, HMCN2, HMMR, HNRNPUL2, HR, HRC, HSPG2, HTT, HUWE1, ICAM3, ICAM5, IFNAR2, IFT140, IGF2R, IGFN1, IGSF3, IGSF5, IL33R, IL4R, INAVA, IQCE, IQGAP3, IRS2, IRS4, IRX4, ITGA3, ITGAM, ITGAX, ITIH4, ITIH5, ITPR1, ITPR2, ITPR3, ITPRID1, ITPRIPL1, IVL, JPH3, KALRN, KANK1, KBTBD4, KCNJ12, KCNJ18, KCNK10, KCNT1, KCP, KCTD19, KDM4C, KDM5C, KIAA1217, KIAA1671, KIAA1755, KIAA2012, KIF13B, KIF19, KIF1A, KIF20B, KIF21A, KIF21B, KIF26A, KIF26B, KIR2DL3, KIR2DS2, KIR2DS4, KIR3DL3, KIRREL1, KLF17, KLHDC7A, KLHL27, KMT2A, KMT2B, KMT2D, KNDC1, KNSTRN, KRI1, KRT10, KRT79, LAMA4, LAMA5, LAMB1, LAMC1, LAMC3, LCORL, LDHAL6B, LLGL2, LMO7, LMTK2, LNP1, LOXHD1, LOXL4, LRGUK, LRP1, LRP1B, LRP2, LRP3, LRRC23, LRRC36, LRRC7, LRRIQ1, LRRIQ3, LRRN4, LRTM3, LTBP4, LTK, MACF1, MAGEC1, MALRD1, MAMDC4, MAMLD1, MAN2B2, MAP1A, MAP1B, MAP1S, MAP2K1, MAP3K21, MAP3K6, MAP4, MAPK8IP3, MAPT, MAST3, MAST4, MAVS, MAX, MCC, MCF2L, MCPH1, MDC1, MDN1, ME1, MED12L, MED14, MEGF6, MEGF8, MELTF, MEP1A, MERTK, MGA, MGAM2, MGMT, MIA2, MIA3, MICA, MICAL2, MICALL1, MINK1, MIS18BP1, MISP, MLH1, MLLT6, MLXIP, MMP15, MMP21, MROH1, MROH2A, MROH7, MRPL18, MSH6, MSLN, MTCL1, MTMR12, MTOR, MUC17, MUC20, MUC22, MUC3A, MUC5AC, MUC5B, MYBBP1A, MYBPC2, MYBPC3, MYC, MYCN, MYEOV, MYH10, MYH13, MYH15, MYH3, MYH4, MYH7B, MYLK4, MYO15A, MYO15B, MYO16, MYO18A, MYO18B, MYO19, MYO1F, MYO5C, MYO7B, MYOM1, MYOM2, MYORG, MYT1, MYT1L, N4BP2, NACA2, NADK, NALCN, NALF1, NAP1L3, NAV1, NAV2, NBAS, NBEAL1, NCOA7, NEB, NEU3, NFKB1, NIBAN3, NID1, NIM1K, NIN, NISCH, NKD2, NLRC3, NLRC5, NLRP1, NLRP5, NOM1, NOP14, NOTCH3, NOTCH4, NPHP4, NSUN4, NUAK2, NUP210, NUP210L, NUP98, NWD1, NYNRIN, OBSCN, ODAD1, OGDH, ONECUT3, OPLAH, OR10C1, OR10G7, OR10G9, OR10T2, OR1A1, OR1D5, OR1I1, OR2A5, OR2F2, OR2T34, OR4A16, OR4C15, OR4C16, OR4D6, OR4L1, OR51B5, OR51D1, OR52K1, OR52L1, OR52N2, OR5H14, OR5H6, OR6Q1, OTOG, OVCH1, OVCH2, P3H1, P3H2, PABPC1, PABPN1L, PACS2, PAK4, PALM2AKAP2, PANX1, PAXIP1, PBRM1, PBXIP1, PCARE, PCDH12, PCDHA10, PCDHA9, PCDHB8, PCDHGA3, PCDHGA7, PCDHGB2, PCNT, PCNX3, PCSK5, PDCD11, PDE4C, PDHX, PDIA2, PDZD4, PEAR1, PER1, PERM1, PGLYRP2, PGM2L1, PHOX2B, PIEZO1, PIEZO2, PIGO, PIGQ, PIK3C2G, PIK3R2, PILRB, PIPOX, PIWIL1, PJA1, PKD1L1, PKD1L2, PKD1L3, PKHD1L1, PKMYT1, PLA2G4C, PLCB3, PLCG1, PLEC, PLEKHA4, PLEKHA7, PLEKHG2, PLEKHG4, PLEKHH1, PLEKHH2, PLEKHH3, PLXND1, PNMA8B, PNPLA7, PODN, POLE, POLN, POLR3E, POR, PPA2, PPFIA2, PPFIA4, PPM1G, PPP1R15A, PPP1R26, PPP4R1, PQBP1, PRAMEF12, PRAMEF18, PRAMEF19, PRAMEF2, PRAMEF20, PRDM15, PRKDC, PRMT7, PROSER1, PROSER2, PROSER3, PRR12, PRR36, PRR5, PRRC2B, PRSS3, PRUNE2, PRX, PSAPL1, PSG6, PSMC4, PSORS1C1, PTBP3, PTCHD3, PTPN11, PTPN21, PTPN23, PTPRC, PTPRF, PTPRH, PTPRZ1, PTX4, PXK, QRICH2, R3HCC1L, R3HDM4, RAB11FIP1, RAB36, RAD54L2, RAP1GAP, RAPGEF3, RBBP6, RBM33, RBM45, RBMXL3, RDH8, RECQL4, REXO1, RGL1, RGS3, RIN3, RNF123, RNF212, RNF213, RNF39, RNPEPL1, ROBO3, ROR2, ROS1, RP1L1, RPS6KA4, RPS6KC1, RPTN, RPTOR, RREB1, RTN4, RXRA, RYR1, RYR2, RYR3, SAAL1, SACK1C, SACK1D, SACK1E, SAG, SALL2, SAMD15, SASH1, SCAP, SCEL, SCN10A, SCN5A, SCN8A, SCNN1D, SCUBE1, SDK1, SDK2, SEC14L3, SEC14L5, SEC16B, SELP, SEMA4B, SEMA5B, SERPINB2, SERTAD1, SETD1B, SEZ6, SFSWAP, SH3BP1, SH3PXD2A, SH3TC1, SHANK2, SHROOM2, SHROOM3, SIGLEC1, SIGLEC10, SIK3, SIM2, SIMC1, SIN3A, SIPA1L3, SIX6, SKIDA1, SLC12A2, SLC12A5, SLC12A7, SLC14A1, SLC1A5, SLC24A3, SLC28A1, SLC2A9, SLC33A2, SLC38A6, SLC39A4, SLC45A4, SLC4A3, SLC60A2, SLC6A15, SLC6A17, SLCO2B1, SLCO5A1, SLFN14, SLFN5, SLIT3, SLITRK5, SMAD6, SMAD7, SMARCA4, SMC6, SMG6, SNTB1, SOBP, SORL1, SOX8, SP110, SP8, SPAG1, SPATA13, SPATA31E1, SPEM2, SPEN, SPG7, SPHK2, SPIRE2, SPNS1, SPOCD1, SPON1, SPPL2C, SPTA1, SPTBN4, SPTBN5, SRCAP, SRGAP2, SRRM2, SSTR3, ST3GAL6, ST6GAL2, STAB1, STAG3, STARD8, STARD9, STK11IP, STK31, STXBP5L, SUPT6H, SUSD5, SVEP1, SVIL, SYCP3, SYDE1, SYNE1, SYNJ1, SYNM, SYT8, SZT2, TACC2, TACC3, TAPBPL, TARBP1, TAS2R42, TAS2R43, TASOR2, TBC1D25, TBCD, TBKBP1, TBL3, TCHH, TECPR1, TELO2, TENM4, TEP1, TERT, TES, TET1, TET2, TEX15, TEX38, TGM4, TGOLN2, THADA, THAP9, THOC2, THSD7A, THUMPD1, TLL2, TLN2, TLR1, TLR10, TM7SF2, TMC7, TMEM131L, TMEM236, TMEM245, TMEM25, TMTC4, TNC, TNFAIP2, TNK2, TNKS, TNKS2, TNR, TNS1, TNXB, TOGARAM1, TOGARAM2, TONSL, TOPBP1, TP53BP2, TPCN1, TPSD1, TPSG1, TRAF7, TRAK1, TRANK1, TRDN, TREH, TRIL, TRIM10, TRIM45, TRIM65, TRIM66, TRIM67, TRIOBP, TRIP10, TRMT44, TRPA1, TRPM3, TRPM5, TSC2, TSEN15, TSHZ3, TSKU, TSLIG3B, TSNAXIP1, TTBK1, TTC16, TTC28, TTLL10, TTLL8, TTYH2, TUBGCP3, TUBGCP6, TULP4, TUT7, TXLNG, TXNDC5, TYK2, TYW1, TYW1B, TYW3, UBA1, UBASH3A, UBD, UBE2E1, UBXN11, UGGT2, UGT2A1, ULK4, UMODL1, UNC13A, UNC50, UNC80, UNCX, URB1, USH2A, USHBP1, USP20, USP24, USP35, USP4, USP40, USP42, USP43, USP54, UTP20, UVSSA, VIPR2, VPS13C, VPS18, VWA3A, VWCE, WDFY3, WDR33, WDR62, WDR87, WDR90, WHRN, WNK2, WRN, WSB2, XPC, XRRA1, XYLT1, XYLT2, YEATS2, ZAN, ZBBX, ZBTB4, ZBTB47, ZBTB48, ZC3H13, ZC3H3, ZDHHC13, ZFHX2, ZFHX3, ZFPM1, ZFR, ZFR2, ZIC2, ZMYM5, ZNF142, ZNF185, ZNF208, ZNF236, ZNF292, ZNF335, ZNF417, ZNF45, ZNF462, ZNF467, ZNF469, ZNF543, ZNF571, ZNF630, ZNF681, ZNF687, ZNF689, ZNF717, ZNF728, ZNF729, ZNF777, ZNF784, ZNF804B, ZNF831, ZNF862, ZNF880, ZNF888, ZXDB, ZZEF1

Column: media-3.xlsx-SNVs_all_mutations_filter_1-Unnamed_8
Genes (55): ABCA13, ABI3, ACACA, AHNAK2, ALK, APC, ARHGEF25, ARID2, ASXL1, ASXL2, ATRX, AUTS2, CLPTM1L, CTCF, DLG2, DNAH5, DNMT3A, ENOX1, EP300, EZH2, FANCM, FAT2, FBXO11, FCGBP, FGFR1, GIGYF2, KDM5C, LAMA5, LRP1B, MAP2K1, MAX, MGA, MLH1, MSH6, MUC17, MUC5B, MYC, MYCN, NIM1K, PBRM1, PHOX2B, POLE, PTPN11, RYR1, SHANK2, SLC12A7, SLIT3, SPTA1, TEP1, TERT, TET1, TET2, TSC2, WRN, XPC

Column: media-3.xlsx-SNVs_all_mutations_filter_2-Unnamed_8
Genes (23): ABCA13, ABI3, ALK, APC, ASXL1, DNAH5, FCGBP, LAMA5, LRP1B, MGA, MLH1, MSH6, MUC17, MYCN, PTPN11, SHANK2, SLC12A7, SPTA1, TEP1, TET1, TET2, TSC2, WRN

Column: media-5.xlsx-Differentially_expressed_genes-Table_S4_Gene_expression_within_the_combined_HTAPP_sc_snRNA-seq_dataset
Genes (563): A2M, ABCA1, ABCA10, ABCA6, ABCA8, ABCA9, ACP5, ACSL1, ACTA2, ACTB, ADAM23, ADAM28, ADAMTS1, ADAMTS6, ADAMTS9, ADAMTSL3, ADGRB3, ADGRG6, ADGRL4, ADIRF, AEBP1, AIF1, ALDH1A1, ANKRD44, ANO2, AOAH, APBB1IP, APOC1, APOD, APOE, AQP1, ARHGAP10, ARHGAP15, ARHGAP18, ARHGAP24, ARHGAP29, ARHGAP31, ARHGDIB, ARHGEF26, ARL15, ASAH1, ASPM, ATG7, ATP8B4, B2M, BANK1, BCL11A, BCL11B, BGN, BICC1, BLK, BMP2K, BNC2, BRIP1, BTG1, C1QA, C1QB, C1QC, C1R, C1S, C3, C5AR1, C7, CACNA1C, CADM2, CADPS2, CALCRL, CALD1, CAPG, CAV1, CCDC80, CCL3, CCL5, CCN1, CCN2, CD14, CD163, CD163L1, CD2, CD247, CD37, CD3D, CD52, CD63, CD68, CD69, CD7, CD74, CD81, CD83, CD86, CD93, CD96, CDC42SE2, CDH11, CDH19, CDK17, CEBPB, CEMIP2, CENPF, CFH, CHGB, CHL1, CHST11, CHST9, CIITA, CLDN5, CLEC2D, CLEC7A, CLIC4, CNTNAP3B, COL18A1, COL1A1, COL1A2, COL28A1, COL3A1, COL4A1, COL4A2, COL5A1, COL5A2, COL6A1, COL6A2, COL6A3, COL8A1, COTL1, CPM, CPVL, CREG1, CRIM1, CRISPLD2, CSF1R, CSF2RA, CSF3R, CST3, CSTB, CTSB, CTSC, CTSD, CTSH, CTSL, CTSS, CTSZ, CXCR4, CYBA, CYRIA, CYTIP, CYYR1, DAPK1, DCN, DEPP1, DIAPH3, DIPK2B, DLL4, DMXL2, DOCK2, DOCK4, DOCK8, DOCK9, EBF2, EDNRA, EEF1A1, EFNB2, EGFL7, EGFR, EGR1, EHBP1, ELMO1, EMCN, EMP1, ENG, ENPEP, ENPP2, EPAS1, EPB41L2, EPHA4, EPS8, ERG, ETS1, EVA1C, FBLN1, FBN1, FCER1G, FCGR2A, FCGR3A, FCGRT, FCHO2, FCN1, FCRL1, FGD4, FGL2, FIGN, FLI1, FLRT2, FLT1, FMNL2, FN1, FOLR2, FPR3, FRMD4B, FRMD5, FSTL1, FTH1, FTL, FUCA1, FYB1, GALNT17, GALNT18, GFOD1, GINS3, GJA5, GK, GLUL, GMDS, GPM6A, GPM6B, GPNMB, GRB10, GRN, GSN, GULP1, HCK, HEG1, HIF1A, HLA-A, HLA-B, HLA-C, HLA-DMA, HLA-DMB, HLA-DPA1, HLA-DPB1, HLA-DQA1, HLA-DQB1, HLA-DRA, HLA-DRB1, HLA-DRB5, HLA-E, HMCN1, HMGB2, HSPG2, HYCC1, ID1, IGF1, IGFBP3, IGFBP4, IGFBP5, IGFBP6, IGFBP7, IGSF6, IKZF1, IKZF3, IL18, IL1RAP, IL1RAPL1, IL1RAPL2, IL32, IL7R, INPP5D, INSC, INSR, IQGAP2, IRAK3, ITGA1, ITGA4, ITGA5, ITGA6, ITGAX, ITGB2, ITGB8, ITK, ITM2B, ITPR2, ITPRIP, KCNMA1, KCNMB4, KIAA1217, KIRREL3, KYNU, LAMA2, LAMB1, LAPTM5, LCK, LDB2, LGALS1, LGALS3, LGI4, LGMN, LHFPL6, LIPA, LMCD1, LPP, LRMDA, LRRK2, LST1, LTB, LUM, LYN, LYZ, MAGI1, MANBA, MAST4, MCTP1, MECOM, MEF2C, MERTK, MFGE8, MGP, MITF, MMP2, MNDA, MPZ, MRC1, MS4A1, MS4A4A, MS4A6A, MS4A7, MSR1, MT-ATP6, MT-CO1, MT-CO2, MT-CO3, MT-CYB, MT-ND1, MT-ND2, MT-ND3, MT-ND4, MT-ND4L, MT-ND5, MT2A, MYH11, MYL9, MYO1E, MYO1F, NACA, NAMPT, NCOR2, NFIA, NKAIN3, NLGN4X, NOSTRIN, NOTCH3, NPC2, NPL, NRXN1, NRXN3, NTM, OAZ1, OLR1, OSMR, PALMD, PARD3B, PCSK5, PDE1A, PDE3A, PDGFC, PDGFRB, PDLIM1, PDZD2, PEAK1, PECAM1, PI16, PITPNC1, PKP4, PLA2G7, PLAT, PLAUR, PLEKHG1, PLP1, PLPP1, PLPP3, PLSCR4, PLVAP, PLXDC2, PLXNA2, PODXL, PRDX1, PREX2, PRIMA1, PRKCB, PRKCH, PRKCQ, PRKG1, PRPH, PSAP, PTMA, PTPN14, PTPRB, PTPRC, PTPRG, PTPRJ, PTPRM, PTPRZ1, RAB20, RAB31, RACK1, RAI14, RALGAPA2, RAPGEF1, RAPGEF4, RASGRF2, RBM47, RBPMS, RCAN2, RCSD1, RELN, RGS1, RHOH, RIPOR2, RNASET2, RNF144B, RNF149, RPL10, RPL10A, RPL11, RPL12, RPL13, RPL13A, RPL14, RPL15, RPL18, RPL19, RPL21, RPL23, RPL23A, RPL27, RPL27A, RPL28, RPL29, RPL3, RPL30, RPL31, RPL32, RPL34, RPL35, RPL35A, RPL36, RPL37, RPL37A, RPL38, RPL4, RPL41, RPL5, RPL6, RPL7, RPL7A, RPL8, RPLP0, RPLP1, RPLP2, RPS11, RPS12, RPS13, RPS14, RPS15, RPS15A, RPS16, RPS18, RPS19, RPS2, RPS20, RPS23, RPS24, RPS25, RPS27, RPS27A, RPS29, RPS3, RPS3A, RPS4X, RPS5, RPS6, RPS7, RPS8, RPS9, RPSA, S100A11, S100A4, S100A8, S100A9, SAMD5, SAMSN1, SASH1, SAT1, SCG2, SCN7A, SEC14L1, SEL1L3, SELENOP, SEMA3C, SERPINA1, SERPINF1, SFMBT2, SH3RF3, SHISA9, SIPA1L1, SKAP1, SLA, SLC11A1, SLC1A3, SLC2A3, SLC35F1, SLC40A1, SLC45A4, SLC9A9, SLCO2A1, SLCO2B1, SOCS3, SORCS1, SPARC, SPARCL1, SPP1, SPRY1, SRGN, ST6GALNAC3, STARD13, STAT4, STC1, STK17B, STK4, STOM, SULF1, SWAP70, SYK, SYNJ2, TACC1, TAGLN, TBXAS1, TC2N, TFEC, THBS1, THBS2, THEMIS, TIMP1, TINAGL1, TLR2, TM4SF1, TMSB4X, TNFAIP3, TNFAIP8, TNFRSF1B, TOP2A, TPT1, TRPS1, TUBA1A, TUBB2B, TYMP, TYROBP, UACA, UBA52, USP53, UTRN, VAMP8, VCAN, VEGFC, VIM, VWF, WDFY4, WWTR1, XKR4, ZBTB16, ZEB2, ZFP36, ZFP36L2, ZNF536

Column: media-5.xlsx-Top_genes_each_iNMF-Table_S4_Gene_expression_within_the_combined_HTAPP_sc_snRNA-seq_dataset
Genes (93): ABTB3, ADGRE5, AOAH, APBB1IP, ARAP2, ARHGAP15, ARHGAP25, ARHGDIB, ARID5B, B2M, CAMK4, CCL5, CCR7, CD2, CD247, CD28, CD44, CD48, CD52, CD53, CD69, CD7, CD96, CEMIP2, CHST11, CXCR4, CYTIP, DOCK2, DOCK8, DPP4, DUSP2, ETS1, FYB1, GNLY, GPRIN3, GZMA, GZMK, HLA-A, HLA-B, HLA-C, HLA-E, ICOS, IFI16, IKZF1, IL32, IL7R, INPP4B, INPP5D, IQGAP2, ITGA4, ITK, ITPKB, KLRB1, KLRD1, LCP1, LCP2, LEF1, LTB, MAML2, MDFIC, NCOR2, NIBAN1, NKG7, P2RY8, PDE3B, PHACTR2, PIK3R5, PLAC8, PRF1, PRKCB, PRKCH, PTPRC, RCSD1, RHOH, RIPOR2, RUNX3, SAMD3, SELL, SKAP1, SLA, SLAMF1, SLFN12L, SP100, SPOCK2, STAT4, STK17B, SYTL3, TC2N, THEMIS, TMEM156, TNFAIP3, TXK, ZFP36L2

Column: media-5.xlsx-Top_genes_each_iNMF-Unnamed_1
Genes (93): ABCC9, ACTA2, ADAMTS1, ADAMTS4, ADAMTS9, ADGRF5, ADIRF, ANGPT1, ANO1, ARHGAP10, ARHGAP42, ARHGAP6, ATP10A, AVPR1A, C11orf96, CACNB2, CALD1, CCDC102B, CDH6, CHSY3, COBLL1, COL18A1, COL4A1, COL4A2, COL5A3, CRISPLD2, DGKG, EBF2, EDIL3, EDNRA, ENPEP, EPS8, FAT1, FBXO32, FHL5, FILIP1, GEM, GJA4, GUCY1A1, GUCY1A2, HEYL, ID4, IGFBP7, INPP4B, ITGA1, JAG1, KCNAB1, KCNE4, KIRREL1, LHFPL6, LMOD1, MCAM, MEF2C, MFGE8, MSRB3, MT2A, MYH11, MYL9, NGF, NOTCH3, NR2F2, NTN4, PARM1, PDE1A, PDE3A, PDGFA, PDGFRB, PHLDA1, PHLDB2, PLCL1, PRKG1, PRRX1, RBPMS, RCAN2, RERG, RGS6, RNF152, SEMA5A, SLC38A11, SLC7A2, SLIT3, SMOC2, SPARCL1, STEAP4, SYNPO2, SYTL2, TAGLN, TINAGL1, TPM1, TRPC4, TRPC6, UACA, YAP1

Column: media-5.xlsx-Top_genes_each_iNMF-Unnamed_2
Genes (99): ACKR1, ACTB, ADAMTS1, ADIRF, AKAP12, ANXA1, ANXA2, ATF3, B2M, BST2, C11orf96, CAV1, CAVIN1, CAVIN2, CCL21, CCN1, CDKN1A, CEBPD, DUSP1, DUSP5, DUSP6, EGR1, EGR3, ELK3, EMP1, ENG, FABP4, FAM107A, FOS, FOSB, FOXC1, GADD45B, GNG11, GPM6A, HLA-A, HLA-B, HLA-C, HLA-E, HSPB1, ICAM1, ID1, ID3, IER2, IFI27, IFI6, IFITM2, IFITM3, IGFBP4, IGFBP5, ISG15, ITGA5, JUNB, KCTD12, KLF2, KLF4, KLF6, LDLR, LGALS1, LMNA, MALL, MMRN1, MSN, MT1X, MT2A, NDRG1, NFKBIA, NNMT, NR2F1, NR2F2, NR4A1, NR4A2, PDLIM1, PDPN, PLAT, RGS16, RHOB, RNASE1, S100A10, S100A11, S100A16, S100A6, SELE, SERF2, SOCS3, STOM, TAGLN2, TCIM, TFF3, TFPI, TGM2, THBD, TM4SF1, TUBB4B, UBC, VCAM1, VIM, YBX3, ZFP36, ZFP36L1

Column: media-5.xlsx-Top_genes_each_iNMF-Unnamed_3
Genes (90): ALCAM, ARPP21, ASIC2, ATRNL1, BASP1, BMPR1B, BRINP3, CADM2, CADPS, CCBE1, CDH10, CDH6, CDH8, CHRM2, CLSTN2, CNTN3, CNTN5, CNTNAP2, CPNE4, DCC, DOK6, DPP6, EBF1, EFNA5, ELAVL2, ELAVL4, EPHA5, EPHA6, FGF13, FSTL5, FUT9, GALNT13, GPC6, GPR158, GRIA1, GRIA4, GRID2, GRIN3A, GRIP1, HECW2, HS3ST5, IL1RAPL1, IQCJ-SCHIP1, KCND2, KCNH7, KCTD16, KIF21A, KIF26B, LRRC4C, LRRC7, LRRN3, LRRTM3, LRRTM4, LSAMP, MAOA, MMP16, NAV3, NCAM2, NEBL, NEGR1, NLGN1, NRG3, NRXN1, NTRK3, NXPH1, PCDH15, PCDH7, PCDH9, PCLO, PLD5, PPP2R2B, PRR16, PTPRD, PTPRT, REEP1, RGS7, SEMA6D, SLC35F4, SLIT2, SORCS1, ST6GALNAC3, SYN3, TAFA1, TENM1, TENM2, TENM3, TMTC2, TRMT9B, VSNL1, ZNF804A

Column: media-5.xlsx-Top_genes_each_iNMF-Unnamed_4
Genes (97): ADAMTS9, ADGRF5, ADGRL2, ADGRL4, ANO2, AQP1, ARHGAP29, ARHGAP31, BTNL9, CA2, CADPS2, CALCRL, CD34, CD93, CDH13, CDH5, CLEC1A, COL15A1, COL4A1, COL4A2, CYYR1, DIPK2B, DOCK1, DOCK6, DOCK9, DYSF, EGFL7, ELK3, EMCN, EMP1, ENG, EPAS1, ERG, ESAM, ETS1, F2RL3, FLI1, FLT1, FLT4, FZD4, GALNT18, GJA1, GRB10, HSPG2, IGFBP7, INSR, ITGA6, ITPRIP, IVNS1ABP, KDR, KIAA1217, LDB2, MEF2C, MPZL2, NFIB, NOSTRIN, NOTCH4, NR5A2, PALMD, PCDH17, PDE4D, PDLIM1, PECAM1, PKP4, PLCB1, PLEKHG1, PLPP3, PLVAP, PLXNA2, PODXL, PREX2, PRKCH, PRSS23, PTPRB, PTPRG, PTPRM, RAI14, RAPGEF5, RASGRF2, RASGRP3, RGCC, RHOJ, ROBO4, SASH1, SLCO2A1, SPARCL1, SPC25, SPRY1, ST6GALNAC3, TGFBR2, TIE1, TM4SF18, TMEM255B, VWA1, VWF, WWTR1, ZNF521

Column: media-5.xlsx-Top_genes_each_iNMF-Unnamed_5
Genes (100): ACTA2, ADAM12, AEBP1, ALDH1A3, ANO1, BGN, C1R, C7, CAVIN1, CCDC80, CCL2, CCN1, CCN2, CCN4, CDH11, COL12A1, COL14A1, COL15A1, COL18A1, COL1A1, COL1A2, COL3A1, COL4A1, COL4A2, COL5A1, COL5A2, COL5A3, COL6A1, COL6A2, COL6A3, COL8A1, CST3, CXCL12, DCN, EDIL3, EFEMP1, ERRFI1, F2R, FAP, FBLN2, FBLN5, FBN1, FN1, FNDC1, FSTL1, GSN, HSPG2, HTRA1, IFITM3, IGFBP2, IGFBP4, IGFBP5, IGFBP6, IGFBP7, INHBA, ITGA11, LGALS1, LOX, LOXL2, LRRC32, LTBP2, LUM, MFGE8, MGP, MMP14, MMP2, MYL9, NGFR, NID1, NOTCH3, OLFML2B, PDGFRB, POSTN, PRELP, PRSS23, PTGIS, RARRES2, SDC2, SERPINE1, SERPINH1, SFRP2, SFRP4, SPARC, SPON2, SULF1, TAGLN, TGFBI, THBS1, THBS2, THY1, TIMP1, TIMP3, TNC, TNFAIP6, TNFRSF11B, TNFRSF12A, TPM1, VCAN, VGLL3, VIM

Column: media-5.xlsx-Top_genes_each_iNMF-Unnamed_6
Genes (89): ABCB1, ADCY8, ADCYAP1, ANO4, ARFGEF3, ARPP21, BCAT1, CADPS, CAMK2A, CDH18, CDK15, CFAP61, CHRM2, CLSTN2, CNKSR2, CPNE8, CREB5, DAB1, DLGAP1, DLGAP2, DSCAM, DYNC1I1, ELL2, EML6, EPHA6, EYA1, FGF14, FMN1, GALNT13, GALNT14, GAP43, GNAS, GPC5, GRIP1, GRM7, HRK, IQCJ-SCHIP1, KAZN, KCNMA1, KCNQ3, KHDRBS3, LRP1B, LSAMP, LUZP2, MAPK4, NAV2, NAV3, NDRG4, NLGN1, NRCAM, NREP, NSG2, OXR1, PAPPA, PCLO, PDE4B, PDE4D, PLCB1, PRICKLE1, PRSS3, PRUNE2, PTCHD1, PTGFR, PTPRN, RBFOX1, RELN, RYR2, RYR3, SDK1, SEMA3E, SHISA9, SLC35F3, SLC44A5, SNRPN, ST6GALNAC5, STMN4, SYN2, SYNDIG1, THSD4, TIMP2, TMEFF2, TMEM108, TMEM132C, TRPM3, UNC5D, VAT1L, XYLT1, ZBTB7C, ZNF365

Column: media-5.xlsx-Top_genes_each_iNMF-Unnamed_7
Genes (93): ADAM28, ARHGAP15, ARHGAP24, ARID5B, BANK1, BCL11A, BIRC3, BLK, CCSER1, CD1C, CD1E, CD53, CD74, CD79B, CD83, CD86, CHST11, CIITA, CLEC10A, CLEC9A, CLNK, CPVL, CSF2RA, CST3, CXCR4, CYRIA, CYTIP, DNASE1L3, DOCK2, DOCK8, ELMO1, ENTPD1, FCRL1, FCRL5, FGD2, FGL2, FLT3, GPAT3, GPR183, HDAC9, HLA-DMB, HLA-DPA1, HLA-DPB1, HLA-DQA1, HLA-DQB1, HLA-DRA, HLA-DRB1, HLA-DRB5, ID2, IDO1, IDO2, IKZF1, INPP5D, IRF4, IRF8, ITPR1, JAML, KHDRBS2, LCP1, LRRK2, LY86, LYN, MCOLN2, MEF2C, MPEG1, MS4A1, MZB1, NCKAP1L, P2RY14, PARP14, PIK3AP1, PLAC8, PRKCB, RAB7B, RCSD1, RNF144B, RUNX1, SEL1L3, SERPINB9, SIPA1L1, SLAMF7, SP100, ST18, ST8SIA4, STK17B, SWAP70, SYK, TCL1A, TMEM156, VAV3, WDFY4, XCR1, ZNF366

Column: media-5.xlsx-Top_genes_each_iNMF-Unnamed_8
Genes (99): ACP5, ADAMDEC1, AIF1, APOC1, APOE, AXL, B2M, BST2, C1QA, C1QB, C1QC, C3AR1, C5AR1, CAPG, CCL18, CCR1, CD14, CD300A, CD4, CD53, CD68, CD74, CD84, CFD, CREG1, CSF1R, CST3, CSTB, CTSB, CTSC, CTSH, CTSL, CTSS, CTSZ, CXCL16, CYBA, CYP27A1, FCER1G, FCGR2A, FCGR3A, FCGRT, FGL2, FOLR2, FPR3, FTH1, FTL, FUCA1, GM2A, GPNMB, GRN, HLA-A, HLA-B, HLA-C, HLA-DMB, HLA-DPA1, HLA-DPB1, HLA-DQA1, HLA-DQB1, HLA-DRA, HLA-DRB1, HLA-DRB5, HLA-E, HMOX1, IFI6, ITGB2, KCTD12, LAPTM5, LGALS1, LGALS3, LGMN, LILRB4, LIPA, LST1, LY86, LYZ, MAFB, MMP14, MMP9, MPEG1, MS4A4A, MS4A6A, NPC2, NUPR1, PLA2G2D, PLA2G7, PSAP, RNASE6, S100A11, SCD, SELENOP, SERPINA1, SIGLEC10, SLC40A1, SPP1, TMSB4X, TREM2, TYROBP, VAMP8, VSIG4

Column: media-5.xlsx-Top_genes_each_iNMF-Unnamed_9
Genes (96): ACTB, ALK, ANLN, APOLD1, ARHGAP11A, ASPM, ATAD2, ATRNL1, AURKB, BIRC5, BRCA2, BRIP1, BUB1, BUB1B, CCNB1, CDC25C, CDCA2, CDK1, CENPE, CENPF, CENPK, CIT, CKAP2L, CKB, CKS2, CLSPN, DEPDC1, DIAPH3, DLGAP5, DTL, ECT2, ESCO2, FAM111B, FIGN, GAS2L3, GLRA2, GRM8, GTSE1, H2AZ1, H4C3, HMGB2, HMMR, IQGAP3, KIF11, KIF14, KIF15, KIF18A, KIF18B, KIF23, KIF2C, KIFC1, KNL1, KPNA2, MELK, MID1, MKI67, MYBL2, NAV2, NCAPG, NDC80, NEIL3, NEK2, NFIB, NOSTRIN, NUF2, NUSAP1, PARPBP, PBK, PDE4B, PIF1, PIMREG, PKP4, PLK1, POLQ, PPIA, PTMA, PTTG1, RFC3, RRM2, RTKN2, SCN1A, SDK1, SGO2, SMC4, SPC25, STMN1, TOP2A, TOX, TPX2, TROAP, TTK, TUBA1B, TUBB, TUBB4B, UBB, UBE2C

Column: media-5.xlsx-Top_genes_each_iNMF-Unnamed_10
Genes (59): AGBL1, ARHGEF28, ATRNL1, CACNB2, CALN1, CCSER1, CDH12, CDH18, CNTN5, CNTN6, CSMD1, CSMD3, DACH1, DMD, DPP10, EML6, ERBB4, ESRRG, ETV1, EYS, FAM135B, FGF12, FSHR, GABRG3, GALNTL6, GPC5, GPC6, HCN1, HS6ST3, KCNIP4, KCNMB2, KHDRBS2, LGR5, LIMCH1, LUZP2, MGAT4C, MLIP, NDST3, NELL1, OLFM3, OPRM1, PCDH15, PEX5L, PIK3C2G, PKHD1, PLD5, PTCHD4, PTPRR, RALYL, RIT2, SGCZ, SNTG1, STPG2, TAFA4, TENM2, TMEM132D, TRHDE, USH2A, ZNF385B

Column: media-5.xlsx-Top_genes_each_iNMF-Unnamed_11
Genes (96): ANKH, ARHGDIA, B2M, CALM1, CAMK2N1, CD44, CD55, CDKN1C, CLU, COX4I1, CST3, CTSB, CYB561, DHCR24, DHFR, DKK3, DLK1, EEF1A1, EEF2, EML6, FAU, GFRA2, GNAS, GNG4, GRN, HAND2, HIF1A, HLA-A, HLA-C, HSP90AB1, IDS, IFI6, IGFBP5, INSIG1, ITGA6, KCNIP4, KIF1A, KIF5A, L1CAM, MAP1A, MAP1B, MARCKS, MCAM, MT-ATP6, MT-ATP8, MT-CO1, MT-CO2, MT-CO3, MT-CYB, MT-ND1, MT-ND2, MT-ND3, MT-ND4, MT-ND4L, MT-ND5, MT-ND6, NELL2, OLFM1, OXR1, PEG10, PMP22, PSAP, PTGER3, PTMS, RASGEF1B, RPL11, RPL23, RPL3, RPL34, RPL37A, RPL41, RPLP0, RPLP2, RPS18, RPS2, RPS27A, RPS8, SCD, SCN3B, SERF2, SFRP1, SLC25A6, SPOCK1, SPOCK2, SVIL, SYT4, TAGLN2, TCERG1L, TFRC, TIMP2, TMTC2, TMX4, TSPAN7, TXNIP, VAT1, YWHAG
